Paper: PMC8588809
Source: Rummagene, which extracts columns of genes from supplementary tables. Genes are given as human symbols even where the study used another organism, and not in the table's order.

Column: nihms-1746756.nxml--Glutamate
Caption: Figure 1. The genes associated with the glutamate and GABA annotations are listed in **Table 1**  Glutamate and GABA Associated Genes Down-regulated in the NAccATP2B1ATP2B2ATP2B3CNR1ERC2GABRG2GLRBKCND2NPTNPLCB1PTPRO
Genes (34): LGI1 SYT1 NPTN GRM7 SLITRK4 ATP2B1 GRM5 DLG3 ATP2B2 RNF19A ERC2 DNM1 PLCB1 PPP3CB GRIA3 CNR1 YWHAZ MTOR PRRT1 ADAM22 EGLN1 PTPRO KCND2 NPTX2 AP2B1 KPNA1 ATP2B3 RGS7BP MYH10 EFNB2 PFN2 GRIN2A NLGN1 SNAP25

Column: nihms-1746756.nxml--GABA
Genes (11): ATP2B1 GABRG2 ATP2B3 ERC2 PTPRO PLCB1 KCND2 GLRB ATP2B2 NPTN CNR1

Column: NIHMS1746756-supplement-Supplemental_tables.xlsx-Table_3_-_Up_Down_Regulated-Gene
Caption: Tissue Research Resource (MATRR20). The cohort associated with an individual animal is found in **Table S1**
Genes (363): CD74 ABHD4 HIPK2 COX6A1 GUCD1 PREX1 GSTK1 RPS20 RPLP0 GSTO1 PIR SGSM2 RPS28 ITPRID2 COX7A2 RPS9 RPS3A SFT2D1 TP53INP2 H2AX TJAP1 NDRG2 PPP1R14A RPS15 SELENOW TSC22D4 TNK2 APOE CIB1 NPRL2 PTMA LAMTOR5 LZTS2 HBP1 TLN1 ALDOC TCEAL7 FRZB WSB1 VEGFB ZNF219 SSR4 SUMF2 ERMN MYO9B HNRNPF KHNYN B4GALT7 STOM ADIRF MRPL53 RPS27A GNA12 RPS12 QDPR RPLP1 RNF114 LTBP3 CYB5R3 PRXL2A CAT ZCCHC24 ANKRD10 CRYAB RPS11 NDUFA2 POLR2I NPC2 CBR1 PPIE TRUB2 MBP LDHD CMTM5 TRAF4 MICALL1 ADGRA3 COPRS RGCC RWDD1 VSIR ZFP36L1 ACP6 FIS1 UQCRH PTPMT1 SPARC PCBP4 ANXA5 PAIP2B CFL2 NUDT16 UBE2L6 SNAPIN HMGN2 RPL32 BCL7C RPS21 SPP1 RPS17 RPL12 RNF130 ARAP1 PSMB4 RPL41 FTL OLIG1 LLGL1 PPFIA1 RELA MOG VASH1 ZEB2 DCHS1 ACSBG1 RNASET2 PAQR6 MXI1 GNAI2 RHOG COMT OTUD7B RPS3 PHLDB1 CIAO2B SLC25A18 DAAM2 SMIM29 PBXIP1 ENDOG SFRP1 NME4 TMEM14A POLR2L LEPROT RPL34 RBCK1 TMEM258 ODC1 MID1IP1 PLCD3 MOBP KIF1C TST SLC4A2 KIF13B KLK6 ACYP2 ALKBH7 NGDN RPL19 DMPK PALD1 PLAAT3 GRAMD2B NELFE MARCKSL1 RPL26 RPL37A PRR13 ACADVL C3 NR2F1 RNF181 PBLD INPPL1 MRPS7 DNM2 PEA15 EIF2D SCRIB RBX1 MRPS11 PFDN5 PLEKHM2 SLC44A1 DENND5A C1QA IRAK1 DHRS7 RPL37 EEF1D NACC2 C5orf15 EIF3F DBI CHST6 RPL21 ARHGEF6 ILK SDHAF2 CYB5A PACSIN3 NT5DC2 C1QB RPS23 RPL9 RPL27A BLVRA RIDA RPS19 PLEKHB1 PSME1 NKX6-2 CTSZ S100A1 ZNHIT1 WBP1 DYNLT1 FAU MMD2 RPL10A MSRB1 CA2 NEK6 ETFB RACK1 USE1 VAMP3 RPS6KA1 YIF1A RPL30 MAGT1 AGT MT3 CERS2 B4GALNT4 SARNP ENTPD1 NECAP2 RPS4X RPL23A SUCLG2 HSDL2 KIF5B RPS8 DAZAP2 SMDT1 RPL35A S100A6 SYTL5 CHLSN PLEKHG3 POP5 RPS13 SELENOP RPS25 RPA2 PFDN2 GPX1 TEP1 PGAM1 SF3B6 MRPL36 SOX2 ZBTB47 WIPF1 RPS24 C19orf53 ARHGEF40 PDZD11 TCF3 GAB2 CHDH RPS7 ELOVL1 LSM7 IDH1 HDDC2 RPL31 MRPL41 LAMTOR4 TTYH1 HMGN1 RPL13A EVI2A RPS16 ZNF32 ATG3 FAM107B RHOA PACS2 BCAS1 PIH1D1 ZFYVE21 RPL18 OPALIN CST3 PLXNB1 S100B SZRD1 RPL38 RPL23 PRDX1 HNRNPA1 GNPTG CSRP1 KANK2 RNF13 RPL39 RPL10 LPAR1 RPS14 AK2 RSRP1 HEPACAM GOLGA7 ITGB1 CDK4 TNS2 RPS18 CALCOCO2 RPS29 CLDND1 ATRAID SIRT2 EFS SNX22 CNN3 SAT1 PRKAG1 RHOC FTH1 GTF2B SELPLG GAREM2 MSI2 GJB1 GPR75 POLR2G EPHX2 PLXNB3 PHF19 TMBIM1 RPL27 HADH ACACB RPL7A KIF5A AMOT SNRNP25 FLNB ACYP1 AIF1L SLC12A4 HADHB RPS27 FMNL3 NDOR1 RPL35 CD63 ST3GAL4 S100A13 RPL24 NDUFB9 TPPP3 DPM3 RPS5 ALDH2 CRYL1 RPS6 OST4 NFE2L2

Column: NIHMS1746756-supplement-Supplemental_tables.xlsx-Table_3_-_Up_Down_Regulated-Gene_1
Caption: Tissue Research Resource (MATRR20). The cohort associated with an individual animal is found in **Table S1**
Genes (366): USP14 LRRC8B NDRG4 OTUD4 RTN4 CSE1L DIPK1A PAPOLA ERC2 HSPA12A CHST15 XPR1 RLIM ZMYM4 OPA1 TMEM121B LTN1 ATP2B1 AKAP10 TMEM170B HNRNPD MDM2 ITFG1 NUCKS1 HNRNPR PTBP3 ATP6V1G2 GRM7 AP3M2 GRIA3 CUL4B PRRT1 KCNJ9 SLC9A1 PTGR3 INA TCP1 SLIT2 ARIH1 SNAP25 FAT3 AMPH MTOR EFNB2 LRRN3 UBR3 ANKRD34A TMEM63C GPR158 FKRP ATP8A1 B4GALT5 KLF9 DMXL2 PPP3CB NPTX2 HSP90B1 TSPYL5 TMEM38A ABI2 SYT1 LPCAT1 B4GALT6 PLAA PTPRO PFN2 MATR3 YARS1 GLRB ATP6V1C1 PPP2CB RAB11FIP2 FAM8A1 SACS MTMR9 PIGZ CYLD BRD10 PLCB1 SERBP1 ADARB1 GRIN2A SLC8A2 MED20 SNW1 TAPBP STRBP GPC5 EGLN1 SCN8A LGALSL NSF UBR1 USP7 SBNO1 DDHD2 ZMYM2 SLC35F1 NELL2 PJA2 LRPPRC COPB1 VAPB PDE4DIP TBC1D22B WASL DNAJB4 KPNA1 TM9SF2 TRAPPC8 TRIO SELENOI ATRX ST8SIA3 GAK NPTN PRICKLE2 PGM2L1 CDK5R1 RGS7BP TOGARAM1 HEATR5B ADAM22 HNRNPA3 UNC5A SEC63 RAB14 TMED5 NAA15 SERINC1 ARFGEF1 ALCAM LGI1 WDR7 RNF19A CYB5B PCM1 DOCK3 GPRASP3 PLCL2 NIPA2 ATP2A2 TBL1XR1 ZNF148 CDC27 CFAP97 KIAA1549L VMA21 RASGRF1 TRIM46 FAXC RUNDC3B JMY RPGRIP1L UCHL5 SLITRK4 RUFY3 TMEM178B NOS1 EIF2AK1 DYNC1LI1 ZNF512 VPS41 NRXN3 HNRNPH1 UBE2E2 GLYR1 KRAS OPCML TERF2 HSPH1 ACADSB ATXN10 ATRNL1 CREG2 TMEM181 FAM3C MRFAP1L1 RABGAP1L IVNS1ABP ACVR1B PDS5A LMTK2 SDAD1 DENR CPSF6 CLOCK IGSF3 FBXW11 KBTBD2 TARDBP TM9SF3 RANBP6 NAP1L2 ERC1 GLT1D1 GRM5 CAMSAP2 AP2B1 CACNA1C NEXMIF API5 RTL5 CADM2 PPP6C SRSF10 VDAC1 RAPGEFL1 PRKCE ATP1B1 RAB10 NARS1 UTP14C PRUNE1 HSPA4 PPP2R5E THNSL1 LARS1 NPEPPS SFPQ LEMD3 SRP54 REEP5 PCSK2 UBLCP1 PIP4K2C ROBO2 PAFAH1B1 NBEA JAZF1 MAPK6 ZBTB18 SYNJ1 NAA30 MACROD2 ASTN1 PRR14L RNF38 MYH10 MMGT1 PRKAB2 DPY19L3 MAGI2 ZNRF3 FBXO11 SMARCA1 SSB GFPT1 AFTPH AKT3 MLLT11 PPP2CA CASD1 YWHAG TSPAN5 AP2A2 CACNA1I NLGN1 FASTKD2 RANBP2 DNM1 ATP2B3 SLC30A9 LMBR1 GTF2A1 UBE2K LAMB1 DDX10 PPP1R2 NUS1 UBXN2B NRDC HAPSTR1 SOCS5 SCN3B EXTL2 MIB1 AMER3 PPME1 YWHAZ SLIT3 SCAMP1 ARHGAP26 PDK3 CACNG8 TLN2 KCNT1 DNM1L CEP126 STIM2 RTN3 UBE3A GABRG2 BTRC DYRK1A RASD1 KCND2 USP12 CLCN4 PHLPP2 FAM135B RGL1 IPO7 ZYG11B MAPK1IP1L CAPRIN1 EIF1AX KCNH1 AAK1 KIFAP3 HECTD1 DLG3 NLK HOOK1 CLTC ERG28 USO1 EIF5 ATP5MC3 FGF12 UPF2 REPS2 CDC50A ZBTB33 SMIM13 NCOA7 NEGR1 RAD23B ARHGEF7 TMEM33 NCKAP1 ATP2B2 TLK1 RBFOX2 GUCY1A2 RALGAPB CAMTA1 BMS1 NCBP1 WAC USP48 PPP1R12A CAND1 WDR47 RAB6A NAPB GALNT13 YTHDC1 FAR2 PTEN CERT1 NUDT21 FOXJ3 PRPS2 ZNF804A CBX1 GLS CCT8 BAG5 ATP9A AP1G1 GPCPD1 PBX1 CHIC1 BTBD8 HNRNPA2B1

Column: NIHMS1746756-supplement-Supplemental_tables.xlsx-Table_6_-_PCR_Primers-Unnamed_0
Caption: Tissue Research Resource (MATRR20). The cohort associated with an individual animal is found in **Table S1**
Genes (7): CYC1 GRM5 GRM7 KIRREL3 JAKMIP1 GRIA3 ARHGEF7

Column: NIHMS1746756-supplement-Supplemental_tables.xlsx-Table_9_Comparison-Gene
Caption: Tissue Research Resource (MATRR20). The cohort associated with an individual animal is found in **Table S1**
Genes (729): B4GALNT4 HECTD1 RHOA PPP1R2 RACK1 KIFAP3 HMGN2 ZEB2 ALCAM TNS2 CMTM5 RANBP6 CRYL1 POP5 PPP3CB HSP90B1 RLIM GOLGA7 SLIT2 EIF1AX FAM107B HNRNPD RPS19 IDH1 ERC1 NELFE RPS28 RHOC DDX10 ACP6 USO1 UBE3A EIF2AK1 PRRT1 EFS RPS4X CST3 TTYH1 GNAI2 RPS17 RAD23B COPRS PTGR3 VSIR IGSF3 DENND5A PSME1 NDRG4 FIS1 UQCRH JMY ATP2B1 RPLP1 RPL23 XPR1 SFRP1 YWHAZ TRAPPC8 MRPL36 UPF2 MOG PCSK2 CAMTA1 EPHX2 SPARC SLC35F1 TEP1 SBNO1 SF3B6 ATP2A2 CLCN4 CYLD NAP1L2 RAB10 HSPH1 SMIM29 ADAM22 VEGFB AP2A2 PIP4K2C COX7A2 CNN3 NDUFA2 TRIO RPL35A PBXIP1 LARS1 RNF130 TOGARAM1 GPCPD1 VAPB GAREM2 HIPK2 AP1G1 GPX1 PRDX1 USP12 PLAAT3 ADIRF RGCC USE1 PRR14L ANKRD34A SNAPIN ACYP2 CBX1 APOE PAQR6 RPL27 RPL41 RNF114 LAMTOR4 LMTK2 CHST6 UBE2L6 LZTS2 MBP PBX1 ATRX IVNS1ABP RPS25 RAPGEFL1 SNAP25 TJAP1 SLIT3 SOX2 NFE2L2 PJA2 REPS2 RPS16 SELPLG PGM2L1 GJB1 EIF3F SYTL5 WASL GRM7 CACNG8 PPP2CA SLC44A1 WAC SEC63 RPA2 RTL5 GSTO1 PRKAG1 RPS29 PHLDB1 SLITRK4 RPS9 C5orf15 ZNHIT1 ABI2 RTN3 OPCML MOBP IPO7 NT5DC2 CRYAB GTF2A1 PDK3 KIF13B UBLCP1 GNA12 HNRNPA1 PAFAH1B1 RNF13 RPS8 TSPYL5 RPS3 STOM OST4 LDHD MSRB1 CHST15 NELL2 SYT1 DCHS1 ARHGEF6 MRFAP1L1 BRD10 DHRS7 HSDL2 SCN3B MTOR PCBP4 KHNYN AKAP10 RPL10 UBE2E2 BCL7C CFL2 CSRP1 PFDN5 SSR4 ATP8A1 FASTKD2 SERBP1 PPP2CB PPIE DYNC1LI1 RPS23 RBX1 OTUD4 CBR1 KIAA1549L LLGL1 GRM5 RANBP2 PLCL2 PACS2 ACVR1B ITFG1 LGI1 MIB1 PHF19 RPL34 LPAR1 RPS6 S100A1 AKT3 ATRNL1 NPTX2 RAB11FIP2 NAPB CLTC TLK1 NUCKS1 CYB5B SRP54 CAPRIN1 RABGAP1L AK2 NLK NME4 CIAO2B THNSL1 HEATR5B ST8SIA3 FAM135B PRR13 SOCS5 CHLSN MAPK6 AGT CYB5A NDRG2 NIPA2 TCF3 RBFOX2 RPS5 EVI2A NLGN1 SELENOW NDOR1 KANK2 PIR CCT8 GSTK1 CSE1L NARS1 ELOVL1 GFPT1 ANXA5 ZNF148 DPM3 RPL19 CLDND1 KIF1C TMEM258 GPR158 CAMSAP2 RPS18 RNF181 WDR47 DENR SCAMP1 NECAP2 GPC5 TARDBP SMARCA1 NPTN MRPS7 RNASET2 MYH10 DBI KIF5B MMD2 RPL31 SAT1 DYRK1A RPL21 PLCB1 SFPQ AP3M2 NACC2 ARHGEF40 WDR7 RGL1 USP48 POLR2G DNM2 CALCOCO2 ZNF32 NAA30 TMEM14A KPNA1 FAT3 YWHAG TCP1 RPL7A REEP5 RPL12 RPL10A TMEM121B RBCK1 C19orf53 C3 AP2B1 H2AX PTPMT1 RHOG CEP126 RAB14 RPS7 RPL30 LTN1 PLEKHB1 B4GALT5 SARNP ALDOC SCRIB MRPS11 DLG3 SZRD1 CPSF6 BTBD8 MYO9B KIF5A BCAS1 MAGI2 ITGB1 MAPK1IP1L SUCLG2 CAT MID1IP1 COPB1 SNX22 TLN1 GPRASP3 NPC2 PPP6C RPS27 AIF1L KCNJ9 AMER3 SUMF2 OPALIN SPP1 MSI2 UNC5A ZYG11B QDPR EIF2D TRIM46 TMEM181 LRRC8B OLIG1 CFAP97 PTEN RIDA TBC1D22B ATP9A RPS13 RGS7BP SMIM13 RPS21 ARHGEF7 KLF9 B4GALT6 TMEM33 PFN2 ABHD4 FRZB HDDC2 PIGZ PDE4DIP NRDC CAND1 RPS11 HADHB ZNF219 ZNF804A LMBR1 RUNDC3B VAMP3 EGLN1 ETFB PPFIA1 JAZF1 GLYR1 CHIC1 RALGAPB RPS15 TBL1XR1 MLLT11 NAA15 ATP6V1G2 KCNH1 SMDT1 TRAF4 HNRNPF NSF SFT2D1 TMBIM1 NGDN S100B NRXN3 DNM1 RPL24 ATP5MC3 PLEKHM2 ZCCHC24 RELA DMPK TM9SF2 SACS PIH1D1 USP7 BMS1 MATR3 INPPL1 TMEM178B NCOA7 RPL26 LRRN3 TRUB2 PBLD RPL32 RPL18 ZBTB18 LAMB1 CD63 INA HNRNPH1 TCEAL7 SRSF10 UBE2K GALNT13 FBXW11 ZNF512 TNK2 PCM1 SCN8A HNRNPR HSPA12A ZBTB33 NBEA KRAS TP53INP2 FAM3C SLC12A4 GRIN2A SDAD1 HMGN1 PREX1 CASD1 SIRT2 PRUNE1 EEF1D FAM8A1 WSB1 B4GALT7 BLVRA ARFGEF1 OTUD7B FTH1 SLC4A2 CREG2 LEPROT DMXL2 RPL37 VPS41 SLC8A2 RPGRIP1L NUS1 FLNB NOS1 LSM7 RNF38 BAG5 NEK6 RPS12 RPLP0 ARHGAP26 KBTBD2 CDK5R1 PLXNB3 GRAMD2B RPL39 GLT1D1 ASTN1 MRPL41 OPA1 ATRAID CACNA1I C1QB WIPF1 DOCK3 PAIP2B PDZD11 IRAK1 CERS2 CDC27 UBR3 ZFYVE21 GABRG2 UBR1 AMPH DNM1L TMEM38A FKRP RPL27A PTMA MICALL1 FAXC EXTL2 ALKBH7 ACADSB VASH1 ADGRA3 ACYP1 ATP2B3 NPRL2 NCBP1 ENTPD1 CDK4 PDS5A NEXMIF RASGRF1 SELENOP SLC9A1 HNRNPA2B1 ZBTB47 ERMN ERG28 MMGT1 ROBO2 NPEPPS ACACB RPL23A GLS VMA21 GLRB RTN4 CTSZ RPS24 S100A13 GPR75 HBP1 MARCKSL1 SELENOI PTPRO RSRP1 YARS1 FAR2 MRPL53 PPP2R5E DYNLT1 NCKAP1 CYB5R3 PRICKLE2 RPL35 NKX6-2 COX6A1 HAPSTR1 HOOK1 LPCAT1 PRPS2 FBXO11 KCNT1 PEA15 PLCD3 ENDOG STIM2 GAB2 PPME1 RPS3A ARAP1 DIPK1A API5 ANKRD10 MDM2 PTBP3 CD74 RPL9 RPL37A CHDH CA2 SLC30A9 POLR2I TAPBP SLC25A18 ACADVL SGSM2 PLXNB1 GTF2B PRXL2A NR2F1 KCND2 ODC1 GUCD1 FAU CERT1 HNRNPA3 MAGT1 ZMYM2 MTMR9 LEMD3 AMOT WBP1 PHLPP2 PLAA SNW1 SYNJ1 TST SNRNP25 ATG3 PRKAB2 NEGR1 DNAJB4 RNF19A DPY19L3 COMT HADH CUL4B RPL38 FGF12 GUCY1A2 RPL13A GNPTG DAAM2 PPP1R14A RWDD1 HEPACAM PSMB4 ERC2 UTP14C ADARB1 RASD1 CDC50A SDHAF2 TMED5 LAMTOR5 ITPRID2 AFTPH TSPAN5 CLOCK PFDN2 TMEM63C VDAC1 NUDT21 FMNL3 FOXJ3 ZMYM4 MED20 UBXN2B UCHL5 TERF2 ILK SERINC1 ATP6V1C1 SSB YIF1A ATP2B2 MACROD2 TPPP3 GRIA3 TLN2 PACSIN3 CADM2 TMEM170B LGALSL DAZAP2 LTBP3 BTRC RUFY3 HSPA4 MT3 YTHDC1 PRKCE PPP1R12A ST3GAL4 PAPOLA ACSBG1 ATP1B1 PALD1 FTL GAK KLK6 MXI1 RAB6A NUDT16 ZNRF3 AAK1 ZFP36L1 EIF5 CACNA1C DDHD2 TM9SF3 RPS6KA1 S100A6 PLEKHG3 ALDH2 EFNB2 RPS14 PGAM1 POLR2L ARIH1 RPS27A RPS20 TSC22D4 STRBP C1QA CIB1 NDUFB9 USP14 ATXN10 LRPPRC

Column: NIHMS1746756-supplement-Supplemental_tables.xlsx-Table_9_Comparison-AAK1
Caption: Tissue Research Resource (MATRR20). The cohort associated with an individual animal is found in **Table S1**
Genes (191): BTRC NUS1 KCND2 PBX1 PLAA ATP2B3 COX7A2 MRPL41 RUNDC3B TARDBP HADH ARHGEF6 GJB1 HNRNPD PHLDB1 B4GALT5 CLDND1 WAC MRPL36 TCP1 PGM2L1 RTL5 RPL32 TMEM33 PPP1R14A EIF1AX HSPH1 ACYP1 RUFY3 PCM1 CLTC HSP90B1 STRBP MBP DOCK3 MRPS11 ACYP2 ATP2B2 KIFAP3 OPALIN ATXN10 SCRIB SNAPIN ALKBH7 PRPS2 RELA CAPRIN1 TM9SF3 CYB5A ARHGAP26 CLCN4 HSPA12A DENR GOLGA7 LEPROT MOBP CACNA1C JAZF1 HNRNPA3 PLEKHG3 NDUFA2 USP7 RPS13 ZFP36L1 NAP1L2 SUCLG2 PLCB1 NUDT21 TM9SF2 NEGR1 RTN3 XPR1 FGF12 COPB1 ITGB1 CUL4B DIPK1A NPTX2 FTL REEP5 RPL26 GSTO1 PACS2 SERBP1 UCHL5 BMS1 EVI2A RPS9 TMBIM1 NCKAP1 CAMTA1 GTF2B RPL35 YTHDC1 FAR2 FBXO11 KLF9 RAB10 CYLD ATRX RNF181 PCBP4 HSPA4 UBLCP1 RPL10 PREX1 RPS20 DNAJB4 BAG5 PAFAH1B1 RNF130 API5 SDHAF2 RPLP0 ALCAM SLC9A1 PDE4DIP ZBTB47 PJA2 IGSF3 RSRP1 MAGT1 POLR2G ARHGEF7 FAM3C MATR3 PRKAG1 HOOK1 RNF13 NPEPPS ANKRD10 DLG3 GRM5 PTPMT1 CAND1 TLN2 CYB5B HNRNPA2B1 EIF5 TMEM121B YIF1A LPAR1 ATP5MC3 EXTL2 PTEN NR2F1 ATP6V1C1 NAPB FASTKD2 GRM7 SCAMP1 FAM8A1 AFTPH ZCCHC24 MOG YWHAZ SSR4 ATG3 DCHS1 NFE2L2 CADM2 FAM107B DPM3 GABRG2 RPS7 PTGR3 RWDD1 RPS25 MRPS7 MYO9B TMEM181 ERMN DNM1 ZFYVE21 PRKCE SSB INPPL1 TLK1 RPL31 CSE1L NSF GLRB TAPBP CHIC1 CFAP97 BLVRA VAMP3 CFL2 GRIA3 BCL7C HNRNPF
